Gene lists read by software from the paper's tables and supplementary files (Rummagene). Names were converted to human gene symbols, whatever the organism studied; row order is not kept.

Genes (11): AKT2 ARID1A CCNE1 CDKN2A CDKN2B KRAS MYC PIK3CA RNF43 SMAD4 TP53
Column: v1.xml-Table_3-Unnamed_0

Genes (57): AKT2 APC ATM BIRC3 BRAF BRCA1 BRCA2 CBL CCND1 CCND3 CCNE1 CDH1 CDK4 CDK6 CDKN2A CDKN2B CHEK2 EGFR ERBB3 ERCC1 ERCC2 FANCD2 FANCL FGF10 FGF19 FGF23 FGF6 FGFR4 GNAS INHA KLF4 KRAS LATS1 MAP2K4 MDM2 MDM4 MYC NF1 NF2 PALB2 PIK3CA PIK3CB PMAIP1 PRKN PTEN RAD50 RASA1 RICTOR RNF43 SMAD2 SMAD3 SMAD4 STK11 TGFBR2 TP53 TSC2 VEGFA
Column: mmc3.xlsx-Table_S3-Supplementary_Table_3_Pathway_analysis_of_Gene_alteration

Paper: PMC13734961
